Paper: PMC1770905
Source: Rummagene, which extracts columns of genes from supplementary tables. Genes are given as human symbols even where the study used another organism, and not in the table's order.

Column: 1479-5876-5-2.nxml--Gene_Symbol
Caption: transcript and protein expression data. Among the top 100 gene probes in overall ranks, **4**  Genes that negatively correlate with NEPADARB1CAV2UNC5BZBTB26VAPB
Genes (5): ADARB1, CAV2, UNC5B, VAPB, ZBTB26
